Paper: PMC3952061
Gene lists read by software from the paper's tables and supplementary files (Rummagene). Names were converted to human gene symbols, whatever the organism studied; row order is not kept.

Column: nihms515751.nxml--Primers
Genes (6): ICAM1, CCL2, MBTPS1, GAPDH, HMOX1, HSPA1A
